Paper: PMC7375446
Gene lists read by software from the paper's tables and supplementary files (Rummagene). Names were converted to human gene symbols, whatever the organism studied; row order is not kept.

Column: mmc1.docx-0-Unnamed_0
Caption: Multimedia component 1
Genes (12): CCL21 CX3CL1 CXCL10 CXCL1 CCL5 CCL11 IL2 IL9 CXCL9 IL10 IL15 CXCL2

Column: mmc1.docx-1-CCL2
Caption: Multimedia component 1
Genes (7): EPO CCL20 CCL22 CCL19 CCL17 CCL3 CCL4

Column: mmc1.docx-1-IFN-
Caption: Multimedia component 1
Genes (6): IL5 IL4 IL3 IL6 IL11 IL7

Column: mmc1.docx-1-IL-12_p70
Caption: Multimedia component 1
Genes (5): IL17A VEGFA IL13 LIF TIMP1
